Paper: PMC9647141
Source: Rummagene, which extracts columns of genes from supplementary tables. Genes are given as human symbols even where the study used another organism, and not in the table's order.

Column: Table_1.doc-2-Factors_pg_ml
Caption: and that AST, HBsAg, and FibroScan were associated with EHI in HBeAg-negative patients ( **Supplementary Table 1**)  Click here for additional data file
Genes (8): IL10, CCL2, IL2, IL6, CXCL10, IL22, IL18, FGF2
